Paper: PMC3205610
Source: Rummagene, which extracts columns of genes from supplementary tables. Genes are given as human symbols even where the study used another organism, and not in the table's order.

Column: IJBM2011-109638.nxml--Surface_protein
Caption: low or lack of expression of markers suggesting hematopoietic and angiogenic origin of cells (**Table 1**)  Phenotypic characterization of human (hASC) and ovine (oASC) adipose stem cells by flow cytometric analysis of 10,000 cells. Data are presented as mean ± standard deviation (SD)CD14CD19CD34CD45CD105CD117HLA-DR
Genes (5): CD14 CD19 CD34 KIT PTPRC
